Source: Rummagene, which extracts columns of genes from supplementary tables. Genes are given as human symbols even where the study used another organism, and not in the table's order.

Genes (115): ADAM15, ADARB1, ADCY7, ADORA2B, AFF1, AKR1B1, AMPD2, ANXA3, ANXA6, ANXA8, APLP1, APLP2, ATP1B1, BMP2, BST1, BST2, CAPG, CD7, CDK4, CEBPD, CFB, CNN1, COL4A5, CPZ, CTSA, CXADR, CYP11A1, DAP, DENND2B, DLST, DUSP4, DUSP6, EPHX2, ETF1, FAM53B, FKBP1A, FUCA1, GART, GBP2, GCH1, GGH, GJA1, HAS1, HIVEP1, HOXA5, HOXB2, HOXB7, HTRA1, IDH3A, IFI27, IGFBP4, IGFBP6, IL18, ITGA3, ITPR3, KLF9, KRT7, KRT8, LAMA2, LIF, LMO4, MAPRE2, MARCKSL1, MCAM, MEF2A, MIA2, MIEF1, MMD, MMP2, MSLN, MYL9, NAF1, NAMPT, NCOA4, NEO1, NR2F2, NREP, PDZK1IP1, PI3, PLN, PLOD1, PPM1A, PPP2R1B, PPP3CA, PRNP, PROCR, QPCT, RARRES2, RBBP8, RBP1, RCAN1, RNASE1, RPS6KA1, SCN1B, SEC14L1, SERPINB2, SLC23A1, SLC6A8, SLPI, SPEG, SRF, SRPX, ST3GAL1, STAR, TBCE, TM4SF1, TNNT1, TSPAN3, TSPAN8, TUBA4A, TYRO3, UPP1, VCAM1, WNT5A, YAF2
Column: 94-6602933x1.xls-Sheet1-Unnamed_2
Caption: Click here for additional data file

Genes (32): ADAM15, ADCY7, ADORA2B, ANXA6, ANXA8, BMP2, BST1, COL4A6, DENND2B, ENG, ETS2, HAS1, IGFBP4, IGFBP6, IL18, ILK, ITGA3, LAMA2, LMO4, MCAM, NCOA4, NEO1, NPY, NR2F2, RBBP8, RCAN1, RPS6KA1, SERPINB2, SRF, TM4SF1, VCAM1, WNT5A
Column: 94-6602933a.nxml--Unnamed_4
Caption: differentially expressed in ovarian cancer cells relative to normal ovarian cells (partially shown in **Table 2**)  Biological function of genes deregulated in EOCNPYBST1RBBP8NCOA4ETS2WNT5AANXA8NEO1ST5FKBP1A/FKPB12VCAM1IL18PAI-2bFGFENGBMP-2OSF-2HAS1MCAMITGA3ADAM15ANXA6LAMA2ILKCOL4A6TM4SF1BMP2ADCY7RPS6KA1NR2F2LMO4DSCR1ADORA2BSRFIGFBP6IGFBP4

Genes (10): ADORA2B, ATXN2L, BST2, CSRP2, DNAH8, ITPR3, MARCKS, MSLN, PLN, RAPGEF3
Column: 94-6602933a.nxml--Unnamed_3

Paper: PMC2361148
